Paper: PMC10850979
Source: Rummagene, which extracts columns of genes from supplementary tables. Genes are given as human symbols even where the study used another organism, and not in the table's order.

Column: mmc1.docx-1-Item
Genes (5): CD80, ENPP3, NDUFA5, NDUFB4, NDUFA2
